Paper: PMC9886283 (part 203 of 238)
Gene lists read by software from the paper's tables and supplementary files (Rummagene). Names were converted to human gene symbols, whatever the organism studied; row order is not kept.

Column: Table1.XLSX-target_module_dn_symbol-Unnamed_162
Caption: Click here for additional data file
Genes (2461): AAAS AACS AAK1 ABCA7 ABCA8 ABCB9 ABCC2 ABCC3 ABCF1 ABCF3 ABCG4 ABHD10 ABHD17A ABHD18 ABHD5 ACAA1 ACACA ACADM ACAN ACAT1 ACAT2 ACBD3 ACBD4 ACE ACHE ACKR1 ACO1 ACOT13 ACOX1 ACSL1 ACSL6 ACTB ACTG2 ACTMAP ACTR6 ACTR8 ACVR2A ACVRL1 ADAM11 ADAM30 ADAMDEC1 ADAMTS3 ADAMTS6 ADAMTS9 ADAP2 ADCY2 ADCY3 ADGRA2 ADGRB3 ADGRE5 ADGRG2 ADGRG6 ADH5 ADI1 ADISSP ADM ADORA3 AEN AFDN AFG3L2 AGA AGFG1 AGGF1 AGO2 AGO4 AGPAT1 AGPAT4 AGRN AGTPBP1 AHCTF1 AHDC1 AHI1 AHSA1 AJAP1 AK2 AK5 AKAP10 AKAP11 AKAP5 AKAP7 AKAP9 AKR1C2 AKR7A2 AKR7A3 ALCAM ALDH3A2 ALDH6A1 ALDH9A1 ALDOA ALG12 ALG3 ALG6 ALOX15B ALOXE3 ALPK1 AMD1 AMOT AMT ANAPC13 ANAPC2 ANAPC5 ANGPT2 ANGPTL4 ANKH ANKHD1 ANKMY2 ANKRD1 ANKRD12 ANKRD17 ANKRD27 ANKRD28 ANO10 ANO2 ANP32A ANP32B ANXA2 ANXA3 AOC2 AOPEP AP1G2 AP2M1 AP3B1 AP4S1 AP5Z1 APEH APH1B APLNR APOBEC3G APOBR APOL2 APP AQP7 AR ARAF AREL1 ARF5 ARFGAP3 ARFGEF1 ARFGEF2 ARFIP1 ARFIP2 ARHGAP15 ARHGAP25 ARHGAP44 ARHGDIA ARHGDIB ARHGDIG ARHGEF11 ARHGEF12 ARHGEF2 ARHGEF28 ARID4B ARK2N ARL3 ARL5A ARL6IP1 ARL6IP4 ARL6IP5 ARMCX1 ARMCX6 ARNT2 ARPC4 ARPP19 ARPP21 ARSD ARVCF ASCC3 ASIC3 ASL ASMTL ASNSD1 ASTN1 ATF2 ATF5 ATG3 ATG5 ATMIN ATP11B ATP13A1 ATP13A2 ATP1B1 ATP2A3 ATP5F1A ATP5F1B ATP5F1C ATP5F1D ATP5IF1 ATP5MC3 ATP5MF ATP5MJ ATP6AP1 ATP6AP2 ATP6V0E1 ATP6V0E2 ATP6V1B2 ATP6V1D ATP6V1F ATP7A ATP8B4 ATRNL1 AURKA AURKAIP1 AURKB AVEN AVPR1A AZGP1 B2M B3GALT2 B3GNT3 B4GAT1 B9D1 BACH2 BAD BAHD1 BANF1 BANP BATF BATF3 BAX BAZ1A BBLN BCAP31 BCKDK BCL11B BCL9 BDH2 BEAN1 BEND5 BGN BHLHE41 BICD1 BICDL1 BICRA BICRAL BID BIN1 BIN3 BIRC5 BLTP2 BMERB1 BNC1 BPHL BRCA1 BRD8 BRSK2 BSDC1 BSN BTBD2 BUB1 BUB3 BYSL C10orf95 C11orf68 C12orf43 C14orf93 C19orf53 C1GALT1C1 C1QBP C1QTNF1 C1R C1RL C1S C2CD5 C2orf68 C3orf18 C6orf47 C8orf33 CA10 CA5B CA6 CAB39 CACNA1C CACNA1G CACNA1H CACNB4 CACNG4 CAD CALCRL CALHM2 CALML4 CALR CALU CAMK2N1 CAMSAP2 CAP1 CAPN2 CAPNS1 CAPZB CARD10 CARF CARM1 CASK CASP10 CASP2 CASP3 CASP7 CASS4 CAT CBLB CBX3 CCDC106 CCDC57 CCDC68 CCDC69 CCDC91 CCKBR CCL21 CCL8 CCN2 CCNA2 CCNB1 CCND2 CCND3 CCNG1 CCNI CCRL2 CCT2 CCT4 CCT7 CD151 CD22 CD226 CD27 CD300C CD320 CD34 CD46 CD5 CD82 CD84 CD8A CDC123 CDC14B CDC25A CDC25B CDC25C CDC37L1 CDC45 CDCA8 CDH18 CDH2 CDH3 CDIPT CDK1 CDK20 CDK4 CDK5R2 CDK7 CDKAL1 CDKL1 CDKN2A CDKN3 CDR2 CDR2L CDT1 CEBPD CELF3 CENPA CENPB CENPF CENPN CENPT CEP104 CEP15 CEP164 CEP192 CEP295 CEP55 CEP72 CETN3 CFAP20 CFDP1 CHAC1 CHCHD3 CHD5 CHD7 CHD9 CHEK2 CHERP CHGA CHKB CHL1 CHMP1A CHMP2A CHMP4A CHPF CHRNB1 CHST11 CHSY1 CIAPIN1 CIITA CIRSR CIT CKAP4 CLASP2 CLCC1 CLEC4A CLGN CLIC4 CLINT1 CLK4 CLMN CLN3 CLSTN1 CLTC CLTCL1 CLUH CMC2 CMTM6 CNIH1 CNIH4 CNKSR1 CNNM2 CNOT7 CNR2 CNTN1 COA1 COA3 COASY COBL COG2 COG4 COG7 COL13A1 COL17A1 COL21A1 COL4A3 COL9A2 COLEC12 COPB2 COPG1 COPS4 COPS6 COPZ1 COTL1 COX17 COX4I1 COX5A COX5B COX6A1 COX6B1 COX7A2 COX7B COX8A CP CPA3 CPE CPLANE1 CPNE3 CPSF6 CPT2 CRABP1 CRB1 CREB3L1 CREBZF CRELD1 CRHR1 CRKL CRLF3 CRMP1 CRTAP CRTC1 CRTC3 CRYZ CSE1L CSF1 CSF3R CSGALNACT1 CSK CSNK1D CSNK1E CSPP1 CSRNP2 CSRP1 CSTA CTCF CTLA4 CTNND1 CTPS1 CTR9 CTSA CTSE CTSF CTSL CTSS CUL1 CUL2 CUL4B CUTA CWC25 CX3CR1 CXCL10 CXCL3 CXCL8 CXXC1 CYB5A CYB5B CYBA CYC1 CYCS CYP20A1 CYP2D6 CYP39A1 CYP3A5 CYP4B1 CYP7B1 CYRIA CYTH4 CZIB DAG1 DAGLA DAZAP1 DBF4B DBI DBNDD1 DCAF1 DCAF16 DCAF6 DCK DCTD DCTN3 DDI2 DDIT3 DDO DDOST DDT DDX10 DDX11 DDX18 DDX23 DDX39A DDX3X DDX46 DDX47 DDX49 DDX5 DDX50 DDX54 DECR1 DEK DENND2A DENND5A DENR DEPP1 DFFB DGAT1 DGKQ DHCR7 DHFR DHODH DHRS11 DHRS12 DHX15 DHX30 DHX34 DIDO1 DIMT1 DIPK1A DIPK2B DIRAS2 DIRAS3 DKC1 DKK1 DLD DLG3 DLGAP1 DLGAP5 DLL3 DLX5 DMXL2 DNAAF11 DNAH17 DNAJA3 DNAJB1 DNAJB4 DNAJB5 DNAJC1 DNAJC2 DNAJC28 DNAJC7 DNAJC8 DNAJC9 DNAL4 DNASE1L1 DNM1L DNMT3A DOCK10 DOCK4 DOK1 DOK5 DOLK DPF2 DPYSL2 DPYSL3 DRC9 DSC1 DSP DSTYK DTL DTNB DTX4 DTYMK DUS2 DUSP7 DUT DYM DYNC1H1 DYNC1LI2 DYNC2I1 DYNLRB1 DZANK1 EAF2 EBNA1BP2 EBP ECD ECHS1 ECM1 ECPAS ECT2 EDAR EDN3 EEF1B2 EEF1D EFCAB11 EFNB1 EFNB3 EFS EHBP1 EHD4 EHF EHMT1 EIF1 EIF2B3 EIF2S2 EIF3B EIF3E EIF3G EIF3K EIF3L EIF4EBP1 EIF4G1 ELAPOR1 ELF2 ELK3 ELOA ELSPBP1 EMC1 EMC6 EMCN EMD EML4 EMP3 ENAH ENO1 ENO3 ENTR1 ENTREP1 EP300 EP400 EPB41L2 EPHB1 EPHX2 EPPK1 EPS8 EPS8L1 ERAP1 ERBB2 ERBB4 ERCC6L ERG28 ERGIC2 ERLIN1 ERMAP ERMP1 ERN1 ERP29 ESD ESR2 ETAA1 ETV3 EVA1B EVPL EXO1 EXOC3 EXOSC10 EXOSC9 EXPH5 EXT1 EXTL3 EYA3 F10 F12 F3 FABP5 FADS1 FAHD2A FAM114A1 FAM120A FAM124B FAM13B FAM162A FAM174B FAM216A FAM222B FANCE FANCI FARSA FASTKD2 FAT2 FBLN2 FBXL6 FBXL7 FBXO21 FBXO34 FBXO5 FBXW11 FBXW4 FCER1G FDFT1 FEM1B FEN1 FEZ2 FFAR3 FGD6 FGF9 FGR FHIP2B FHIT FHL1 FHOD1 FHOD3 FIS1 FJX1 FKBP3 FKBP4 FLRT1 FLRT3 FLT4 FMO3 FOXD2 FOXJ1 FOXJ2 FOXJ3 FOXO3 FRMPD4 FRS3 FRYL FTL FUBP3 FUCA1 FUS FUT1 FUT2 FUZ FXR2 FXYD1 FZD1 FZD2 FZD4 FZD7 FZD9 G3BP1 G3BP2 GAB1 GABARAPL1 GABARAPL2 GABPB1 GABRA2 GABRA3 GABRA5 GABRG3 GADD45GIP1 GALK1 GALNS GALNT10 GALNT7 GALT GAN GANAB GAPVD1 GAR1 GAS7 GBP1 GBX2 GCH1 GCK GCLC GCLM GDAP1L1 GDAP2 GDF10 GDF11 GDF15 GDI2 GEM GEMIN6 GET3 GFOD1 GFUS GGCT GGCX GGT1 GIMAP6 GINS2 GJA1 GLB1 GLDC GLOD4 GLRX GLRX3 GLRX5 GLS GLS2 GLT8D2 GLUL GMEB1 GMNN GMPPA GNA15 GNAI2 GNB2 GNG10 GNG12 GNG5 GNPDA1 GOLGA1 GOLGA2 GOLGA7 GPALPP1 GPATCH2L GPC1 GPC4 GPD1 GPI GPLD1 GPM6B GPN1 GPNMB GPR137 GPR143 GPR161 GPR162 GPR87 GPRASP1 GPS1 GPX4 GRAMD1B GRAMD2B GRAP GRB10 GRB14 GRB7 GREM1 GREM2 GRIA4 GRM5 GRP GSDMB GSK3B GSS GSTO1 GSTP1 GSTZ1 GTF2H4 GTF2H5 GTF2IRD1 GTF3A GTF3C1 GTF3C2 GTPBP4 GUCY1B1 GUK1 GYG2 GYPC GZMH H1-0 H2AX H2BC11 H2BC12 H2BC21 H2BC5 H3-3B HACD1 HACD3 HADH HAS2 HAT1 HAX1 HCFC1 HCLS1 HDAC2 HDAC4 HECA HECTD4 HERC4 HES2 HIGD2A HILPDA HINFP HIVEP1 HK1 HLA-C HLTF HMBS HMG20B HMGB2 HMGCS1 HMGN1 HMGN4 HNMT HNRNPA1 HNRNPA2B1 HNRNPAB HNRNPH1 HNRNPUL1 HOXA2 HOXA3 HOXC10 HOXC5 HPGDS HPS5 HPSE HPSE2 HRH1 HSD17B14 HSD17B7 HSDL2 HSP90AA1 HSP90B1 HSPA4 HSPA5 HSPA6 HSPA8 HSPA9 HSPB3 HSPD1 HTATIP2 HTR2A HYAL4 IARS1 IARS2 ICAM4 ICE2 ICMT ID4 IDH1 IER5 IFI35 IFIH1 IFNAR1 IFT140 IFT25 IFT27 IFT74 IGBP1 IGF2BP2 IGFBP6 IGFBP7 IGSF9B IK IKZF2 IL10RA IL16 IL18 IL23A IL27RA IL2RA IL36R IL6ST ILF3 ILK ILKAP IMP3 IMPA2 ING1 INPP4A INPP5D INPP5E INSR INTS13 INTS14 INTS3 IPO13 IQCK IRF2BP1 IRS1 IRS2 ISG20 IST1 ITFG1 ITGA8 ITGAE ITGB3BP ITGB5 ITM2B ITPA ITPK1 ITPKB ITPKC ITPR3 ITSN2 IVD IZUMO4 JADE3 JAK2 JAM3 JCAD JHY JPH2 JPT1 JUN KANSL2 KARS1 KAT6A KAT7 KATNIP KAZN KCNB1 KCNIP2 KCNJ12 KCNJ15 KCNJ3 KCNK10 KCNK2 KCNQ1 KCNQ2 KCTD14 KCTD15 KCTD17 KCTD20 KDELR1 KDELR2 KDM1A KDM3B KDM4C KDM6A KDM6B KDM8 KEAP1 KERA KHDRBS1 KIAA0513 KIF11 KIF13B KIF14 KIF15 KIF17 KIF18B KIF20A KIF20B KIN KLC1 KLF10 KLF11 KLF3 KLHDC2 KLHDC3 KLHL24 KLHL7 KMT5B KNL1 KNTC1 KPNA2 KPNA5 KPNB1 KRABD4 KREMEN2 KRT10 KRT17 KRT32 L1CAM LAG3 LAGE3 LAMA4 LAMB4 LAMC1 LAMC2 LAMC3 LAMP1 LAMP2 LAMTOR5 LANCL1 LANCL2 LAPTM5 LARP6 LASP1 LATS1 LBR LCMT2 LCOR LDHA LDOC1 LETM1 LETMD1 LGALS1 LGALS3BP LGALS4 LGMN LHCGR LIG1 LILRB1 LILRB3 LILRB5 LIMA1 LIN37 LIN7A LIPA LLGL1 LLGL2 LMF1 LMNB1 LOX LPAR1 LPAR3 LPAR6 LPGAT1 LPXN LRBA LRCH4 LRIG2 LRP2BP LRPAP1 LRRC17 LRRC32 LRRC40 LRRC61 LRRC8E LRRFIP1 LRRK1 LSM3 LSM4 LSM6 LSM7 LSM8 LST1 LTBP4 LUC7L LUM LUZP1 LY6G6C LY96 LYPD3 LYPLA1 LYRM4 LZTS1 MACF1 MACIR MACO1 MACROD1 MAD2L1 MAD2L1BP MADD MAGOH MAGOHB MAGT1 MAK MAK16 MAN1C1 MANBA MAP1LC3B MAP2K2 MAP2K5 MAP3K11 MAP3K2 MAP3K4 MAP4K3 MAPK11 MAPK7 MAPK8IP2 MAPKAPK2 MAPRE3 MAT2B MATN1 MB MBOAT7 MBTD1 MC4R MCCC1 MCCC2 MCM2 MCM3 MCM4 MCM7 MCMBP MCTP1 MCTS1 ME1 MECR MED13L MED22 MED28 MED8 MEIS1 MEIS2 MELK MEOX1 METAP1 METRN METTL13 METTL16 METTL18 METTL5 METTL8 MEX3D MFN2 MFNG MFSD6 MGA MGLL MGST2 MID1IP1 MID2 MIEF1 MIF MINK1 MIS18A MITF MKNK2 MKRN2 MLC1 MLEC MLH3 MLST8 MMACHC MME MMP28 MMRN2 MOCS1 MORC3 MPHOSPH6 MPI MPRIP MPZL1 MR1 MRFAP1L1 MRM3 MRNIP MRPL11 MRPL12 MRPL13 MRPL17 MRPL20 MRPL22 MRPL23 MRPL28 MRPL3 MRPL33 MRPL4 MRPL42 MRPL46 MRPL58 MRPL9 MRPS18A MRPS2 MRPS28 MRPS33 MRPS7 MRTO4 MSH6 MSRB1 MTAP MTCH2 MTERF3 MTERF4 MTHFD1 MTHFD2 MTMR1 MTMR4 MTOR MTSS2 MUC5B MVP MXRA5 MYCBP MYCT1 MYDGF MYL12A MYNN MYO9A MYOZ2 MYOZ3 N4BP1 N4BP3 NABP1 NAP1L1 NASP NAT10 NBEA NBN NCAPD3 NCAPG NCF2 NCK1 NCOA6 NCS1 NDC1 NDNF NDOR1 NDRG1 NDRG3 NDUFA1 NDUFA3 NDUFA5 NDUFA8 NDUFA9 NDUFAF3 NDUFB11 NDUFB3 NDUFS3 NDUFS7 NDUFS8 NECAB2 NECAP1 NECAP2 NECTIN1 NECTIN2 NEDD9 NEIL1 NEK11 NELFA NELFCD NFE2L3 NFIB NFIX NFKBIA NFYA NFYB NGDN NHERF1 NHLH2 NID1 NIPA2 NIPBL NIT1 NKX3-1 NLE1 NLGN1 NLGN4Y NLRX1 NMD3 NME4 NME7 NMI NMT1 NOC3L NONO NOP53 NOP56 NOSIP NOTCH2 NOTCH4 NOX4 NPC2 NPDC1 NPEPL1 NPHP4 NPM1 NPM3 NPR2 NPTN NPTXR NPY NPY1R NR0B2 NR1D2 NR2F6 NR4A3 NRBF2 NRDC NRDE2 NREP NRG2 NRIP1 NRL NRXN3 NSA2 NSD2 NSD3 NSDHL NSFL1C NSG1 NSL1 NT5DC2 NTAN1 NUCLEOLIN NUDCD3 NUDT13 NUDT2 NUP107 NUP133 NUP160 NUP37 NUP62 NUP93 NUP98 NVL NXF3 NXPH3 NXPH4 OCRL OGDHL OGFRL1 OIP5 OLA1 OLFML3 OLR1 OPLAH OR10H3 ORC5 ORM1 ORMDL2 OSBPL10 OSBPL2 OSER1 OSGIN2 OTUB1 OTUD3 OVOL2 OXA1L OXCT1 OXLD1 OXSR1 OXTR P3H2 P4HA2 P4HB PA2G4 PABPC1 PACC1 PACRG PACS1 PAICS PAIP2B PAK2 PAK4 PALS1 PAM16 PAN2 PAPOLA PAQR4 PARD3 PARG PARL PARN PARP11 PARP12 PARP2 PARP3 PARPBP PAX3 PBK PBRM1 PCDH1 PCDH7 PCDHB11 PCDHGC3 PCGF1 PCLAF PCLO PCM1 PCNA PCOLCE2 PCSK2 PDCD11 PDCD5 PDE7B PDHA1 PDHB PDIA3 PDIA4 PDK3 PDLIM3 PDPN PDPR PDS5A PDYN PDZD2 PDZD7 PDZRN3 PEG10 PEMT PENK PES1 PEX1 PEX10 PFAS PFDN4 PFKL PFKP PFN1 PGBD5 PGGT1B PGLS PGLYRP4 PGM1 PGP PGRMC1 PHB1 PHC1 PHGDH PHKB PHLDB1 PIAS2 PIBF1 PIDD1 PIGO PIGT PIK3C2A PIK3C3 PIK3CA PIK3R4 PIN1 PINK1 PIP4K2B PIP4K2C PIR PITPNB PITX1 PJA2 PKIA PKIG PKM PLA2G4A PLAAT4 PLAT PLCH2 PLCXD1 PLD1 PLEC PLEK PLEKHA5 PLEKHF1 PLEKHG6 PLEKHH3 PLEKHM1 PLK1 PLLP PLOD1 PLP1 PLPP3 PLSCR3 PLVAP PLXND1 PMAIP1 PMEPA1 PMF1 PMM1 PMPCB PNMA1 PNO1 PNOC PNP PNPLA2 POFUT2 POLA1 POLA2 POLB POLD2 POLDIP2 POLE2 POLG2 POLQ POLR1D POLR2D POLR2I POLR2L POP1 POP4 POP7 PPARA PPARGC1A PPFIA3 PPIA PPID PPIF PPIH PPL PPM1E PPP1CA PPP1R10 PPP1R14B PPP1R15A PPP1R2 PPP1R37 PPP1R3A PPP1R8 PPP2R1A PPP2R1B PPP2R2A PPP2R3A PPP2R3C PPP4R3A PPP6R3 PPT1 PRAF2 PRC1 PRDM13 PRDX1 PRDX4 PREB PRELID3A PRKAG1 PRKCZ PRKG1 PRKX PRMT1 PRMT5 PRODH2 PRPF3 PRPF4 PRPS1 PRRC2A PRRC2C PRSS16 PRSS21 PRSS22 PRSS8 PRUNE1 PRX PSAT1 PSD PSG2 PSIP1 PSKH1 PSMA3 PSMB1 PSMB4 PSMC1 PSMC3IP PSMD10 PSMD12 PSMD13 PSMD14 PSMD3 PSMD9 PSME4 PSMF1 PSMG1 PSMG2 PSORS1C2 PSPH PSRC1 PTBP2 PTCD2 PTDSS1 PTDSS2 PTER PTGDS PTGES PTGES2 PTGES3 PTMS PTP4A1 PTP4A2 PTPA PTPN1 PTPN12 PTPN14 PTPN9 PTPRB PTPRCAP PTPRH PTPRK PTPRM PTPRN PTPRN2 PUF60 PUM1 PUM2 PUM3 PURA PUS1 PUS7L PVALB PWP1 PYCR1 PYCR3 PYGO1 PYROXD1 R3HCC1L RAB11A RAB15 RAB1B RAB27A RAB32 RAB36 RAB3D RAB40B RAB5C RAB5IF RAB9A RABGGTB RACGAP1 RACK1 RAD21 RAD51 RAD54L RAE1 RALBP1 RALYL RAN RANBP1 RANBP10 RANBP3 RAPGEF3 RARG RASA2 RASGRP3 RBBP5 RBFA RBM15B RBM19 RBM25 RBM26 RBM3 RBM34 RBMX RBMX2 RCAN1 RCN3 REC8 RECK RECQL RELB RERGL REST RETREG2 RETREG3 REV1 REXO4 RFC2 RFC3 RFC4 RFTN1 RFX5 RGCC RGP1 RGS11 RGS16 RGS17 RGS5 RGS9 RHBDD3 RHBDF1 RHCE RHEB RHOB RHOF RIC3 RIC8B RIGI RIMBP2 RIPK1 RLF RMI1 RMND5B RNASEH1 RNF10 RNF121 RNF141 RNF167 RNF2 RNF220 RNF25 RNF38 RNF4 RNF40 RNH1 RNPEP RNPS1 ROBO3 RPA1 RPA2 RPA3 RPAP2 RPIA RPL11 RPL12 RPL14 RPL15 RPL23A RPL26L1 RPL27 RPL28 RPL30 RPL31 RPL35A RPL36 RPL37A RPL38 RPL5 RPL7A RPLP0 RPLP1 RPP30 RPS13 RPS16 RPS17 RPS2 RPS25 RPS27 RPS27A RPS27L RPS29 RPS4Y1 RPS6KA2 RPS6KA6 RPS8 RPUSD2 RRP7A RSAD1 RSAD2 RTF1 RTL8A RTN1 RTN2 RTRAF RUFY1 RUNX1T1 RUNX2 RUVBL1 RUVBL2 RXRG S100A11 S100A13 S100A8 S100A9 S1PR5 SAC3D1 SACS SAE1 SALL2 SAMD4A SAMD4B SAV1 SCAF11 SCAF8 SCAMP2 SCAMP3 SCAMP5 SCAND1 SCAPER SCD SCLY SCN1B SCN3A SCN4A SCNN1D SCPEP1 SCRN3 SDC1 SDC2 SDC3 SDHB SDHC SEC11A SEC14L5 SEC23IP SEC24C SEC61A1 SEC61G SEC63 SECISBP2L SELE SELENOT SELENOW SEMA3B SEMA4A SEMA4C SEMA4D SEMA4F SEMA6B SERF2 SERINC1 SERPINB1 SERPINB3 SERPINB5 SERPINB7 SERTAD2 SERTAD3 SETD3 SETD5 SF1 SF3A1 SF3A2 SF3A3 SF3B1 SF3B3 SFN SFPQ SFRP5 SFT2D2 SFXN1 SGCA SGCB SGF29 SGSH SGSM3 SGTA SH3BGRL3 SHANK2 SHARPIN SHB SHCBP1 SHOC2 SHQ1 SIDT2 SIGIRR SIGLEC7 SIGLEC8 SIRT4 SIVA1 SKAP2 SKIC2 SKP1 SKP2 SLC11A1 SLC11A2 SLC12A5 SLC15A3 SLC16A4 SLC16A6 SLC1A1 SLC22A3 SLC22A5 SLC25A12 SLC25A14 SLC25A20 SLC25A44 SLC25A5 SLC26A6 SLC27A2 SLC27A5 SLC27A6 SLC29A2 SLC2A4RG SLC2A5 SLC34A2 SLC35A1 SLC35A2 SLC35E2B SLC35E3 SLC37A4 SLC38A1 SLC3A2 SLC46A3 SLC4A2 SLC5A6 SLC6A1 SLC6A16 SLC6A9 SLC7A1 SLC7A4 SLC7A5 SLC7A8 SLC9A2 SLC9A5 SLC9A8 SLCO1C1 SLCO2A1 SLFN12 SLIRP SMAD2 SMAD9 SMARCE1 SMC2 SMNDC1 SMO SMPD3 SMU1 SMURF2 SNAI2 SNAP23 SNAP29 SNAPC1 SNAPC2 SNAPC3 SNAPC4 SNCAIP SNED1 SNRNP40 SNRPA SNRPA1 SNRPD1 SNRPD2 SNRPF SNX11 SNX17 SNX6 SNX7 SOAT1 SOCS1 SOD2 SORBS1 SORCS3 SOS1 SOS2 SOX13 SOX21 SOX4 SOX5 SOX9 SPATA20 SPATS2 SPATS2L SPCS3 SPDEF SPDL1 SPG21 SPIDR SPOCK3 SPON2 SPOP SPR SPRY2 SPRYD7 SPSB3 SPTAN1 SPX SQSTM1 SRGAP3 SRM SRP54 SRP72 SRPRB SRRM1 SRSF3 SRSF6 SRSF7 SS18L2 SSB SSNA1 SSPN SSR1 SSR2 ST18 ST8SIA3 STAG3 STAP1 STARD8 STAT1 STAT2 STAU1 STAU2 STC1 STIL STIM1 STIP1 STK26 STK38L STK39 STK4 STMN2 STOML1 STON1 STUB1 STUM STX11 STX8 STXBP1 STXBP5L STYK1 SUB1 SUCLG1 SUCLG2 SUGCT SUGP2 SULF1 SUMO3 SUN1 SUPT16H SUPT3H SUPT5H SUPV3L1 SUSD5 SUSD6 SUV39H1 SUZ12 SVIL SYF2 SYNCRIP SYNRG TACC3 TAF13 TAF1A TAF1B TAF4B TAF5 TAF5L TAGLN3 TAP1 TAP2 TARBP1 TARS1 TATDN2 TBC1D10B TBC1D17 TBC1D9B TBCB TBCCD1 TBX5 TBXA2R TCF12 TCF7L1 TCIRG1 TCN1 TCN2 TCP1 TDG TEF TEFM TELO2 TENT4A TEP1 TERF2IP TERT TESK2 TEX10 TEX14 TEX261 TFAM TFB2M TFDP1 TFE3 TFG TFPI TFPI2 TFR2 TGFBI TGM2 TGM3 THADA THAP11 THBS1 THUMPD1 THY1 TIAL1 TIMELESS TIMM13 TIMM17A TIMM44 TIMM9 TIMP4 TINAGL1 TK1 TKT TLCD3A TLE1 TLK2 TLN1 TLR1 TMBIM6 TMCC1 TMED2 TMED3 TMEFF1 TMEM106C TMEM11 TMEM123 TMEM147 TMEM176B TMEM184C TMEM214 TMEM242 TMEM248 TMEM258 TMEM39A TMEM87A TMEM97 TMOD1 TMPRSS3 TMX1 TMX2 TMX4 TNFAIP1 TNFRSF10B TNFRSF10D TNFRSF11A TNFRSF1A TNIP1 TNKS2 TNNI3 TNPO3 TNRC6B TNS3 TNS4 TOMM20 TOMM70 TOP1 TOP2A TOP2B TOP3B TOR1AIP1 TOR1B TOR3A TOR4A TOX3 TP53BP2 TP73 TPCN1 TPM1 TPO TPSB2 TPX2 TRAF2 TRAIP TRAM2 TRAPPC14 TRAPPC3 TRAPPC6A TRDMT1 TRIAP1 TRIB3 TRIM13 TRIM23 TRIM24 TRIM28 TRIM3 TRIM31 TRIM32 TRIM45 TRIM46 TRIP10 TRIP13 TRIP6 TRMT112 TRMT2A TRO TRPV2 TSC1 TSC22D2 TSEN2 TSEN34 TSHZ2 TSKS TSKU TSLIG3A TSNAX TSNAXIP1 TSPAN2 TSPAN3 TSPAN4 TSPAN6 TSPO TSR2 TST TTC1 TTC13 TTC39A TTC4 TTF2 TTI2 TTLL1 TTYH1 TUBA1B TUBA8 TUBB3 TUBB6 TUBG1 TUBGCP5 TULP3 TUSC3 TWF2 TXLNA TXLNG TXN TXNDC9 TXNL4A TXNRD1 TXNRD3 TYMP TZMP1 UAP1 UBA1 UBA2 UBA6 UBE2A UBE2D2 UBE2G1 UBE2I UBE2L6 UBE2M UBE2Q1 UBE2S UBE2Z UBE3C UBN1 UBXN1 UCK2 UCKL1 UEVLD UFL1 UGCG UGDH UGP2 ULK2 UMPS UNC119B UNC13A UNC5B UNC93A UPP1 UQCC1 UQCR10 UQCR11 UQCRC1 UQCRC2 UQCRFS1 UQCRH UQCRQ URI1 UROD USF2 USP10 USP27X USP39 USP6NL USP7 UTP18 UTP25 UTP3 VAPA VAPB VASH1 VAT1 VAV1 VBP1 VCP VCPIP1 VDAC1 VDAC3 VDR VEGFA VGLL4 VHL VIPAS39 VPS11 VPS13B VPS26A VPS33B VPS37B VPS52 VPS53 VPS72 VTN WASHC3 WASHC5 WASL WBP2 WDCP WDFY3 WDR18 WDR43 WDR55 WDR70 WDR82 WDTC1 WHR1 WIPF2 WIPI1 WNK1 WNT7A WRN WWC3 WWOX WWTR1 XBP1 XKR8 XPNPEP1 XPNPEP2 XPNPEP3 XPO1 XPO6 XPO7 XRCC4 XYLT1 YARS2 YBX1 YBX3 YIF1A YJU2 YME1L1 YPEL1 YTHDC1 YTHDF2 YTHDF3 YWHAH ZBED2 ZBTB11 ZBTB22 ZBTB24 ZBTB3 ZBTB33 ZC2HC1A ZC3H4 ZCCHC10 ZCCHC14 ZCCHC8 ZDHHC6 ZDHHC7 ZFP2 ZFP36 ZFP64 ZFPL1 ZFPM2 ZFTRAF1 ZFYVE21 ZKSCAN3 ZKSCAN4 ZMPSTE24 ZMYM2 ZNF12 ZNF132 ZNF133 ZNF136 ZNF142 ZNF143 ZNF146 ZNF154 ZNF16 ZNF165 ZNF202 ZNF207 ZNF217 ZNF224 ZNF227 ZNF235 ZNF239 ZNF254 ZNF267 ZNF280D ZNF282 ZNF292 ZNF34 ZNF343 ZNF395 ZNF415 ZNF440 ZNF442 ZNF444 ZNF451 ZNF473 ZNF506 ZNF529 ZNF550 ZNF551 ZNF606 ZNF623 ZNF654 ZNF667 ZNF669 ZNF672 ZNF696 ZNF74 ZNF79 ZNF839 ZNF93 ZNHIT1 ZNHIT3 ZWILCH ZWINT
